Paper: PMC9144204
Source: Rummagene, which extracts columns of genes from supplementary tables. Genes are given as human symbols even where the study used another organism, and not in the table's order.

Column: pharmaceutics-14-00944.nxml--Variant
Caption: according to the functional prediction algorithm (located at splice donor or splice acceptor regions) (**Table 4**)  In silico functional prediction of splice-site, frameshift, and in-frame variants in PK-related genesSplice-site variantsABCC1ABCC2ABCC3ABCG2CYP1A2CYP2C8CYP2D6CYP3A5SLC15A1SLC22A1SLCO1B1SLCO1B3Frameshift and in-frame variantsSLCO2B1
Genes (5): CYP2C8, SLCO1B1, SLC22A1, ABCC1, SLCO1B3

Column: pharmaceutics-14-00944.nxml--Variable
Genes (7): ABCC2, CYP3A5, SLCO1B1, SLCO1B3, SLC22A1, ABCC3, ABCC1
